Gene lists read by software from the paper's tables and supplementary files (Rummagene). Names were converted to human gene symbols, whatever the organism studied; row order is not kept.

Genes (18): ABL1 ABL2 BLNK CBL CRLF2 CSF1R DGKH EPOR FGFR1 FLT3 IL2RB JAK2 NTRK3 PDGFRA PDGFRB PTK2B TSLP TYK2
Column: MCO2-6-e70360-s001.docx-0-Kinase_Gene_1

Genes (7): ABL1 ABL2 CRLF2 CSF1R EPOR JAK2 PDGFRB
Column: MCO2-6-e70360-s001.docx-1-GeneName_GRCh38

Paper: PMC12441304
